Paper: PMC12626421 (part 2 of 8)
Gene lists read by software from the paper's tables and supplementary files (Rummagene). Names were converted to human gene symbols, whatever the organism studied; row order is not kept.

Column: elife-107718-supp1.xlsx-Cl_1_1-symbol
Genes (1818): SLC27A1 STXBP5 SPTBN1 ZDHHC17 CFAP44 FGFR1OP2 RHOA DYNC2H1 CMPK1 SELENOW ODAD3 ARPC3 GLIPR1L1 RASGRF1 RIMS2 MRPS5 SEC61B SMAD9 TRAF2 ADAM10 MRPL12 HEATR4 SLC17A6 GRIN1 NEDD8 ATP2B3 FARS2 WAPL ATP5F1B VBP1 GABRB3 TENM2 EIF1AX SF3A3 MGST3 SBF2 TRIP11 RBCK1 MVP MARK2 LTA4H LARS1 DYNLRB2 SUCLG2 PPFIA2 GK FAU RPS8 ATP2B2 WDR70 SYNE1 PHF7 DPYSL5 ATP5MC2 FMR1 CDK11B TM2D1 HELZ SMPDL3B PRPF6 HSPA8 ZMYM2 CDC50A SUPT6H CCT4 TECR TPRG1 IQCH ELOVL3 SMARCB1 CEP120 LOXHD1 HUWE1 NIPBL IFT74 EXOC1 RPL6 TCHP TMEM14C ATAD3B KMT5A ARL8B GPCPD1 RPL27A PIGT CCNY WDR46 NDUFB8 MXI1 NNT RBM8A SEPTIN4 NOMO2 FBXW10 ZFAND5 SGSM1 NME5 RPS15A RPS14 RPL21 RUSF1 SRSF4 CBL MAN2C1 EIF4G1 HSPA4L NEO1 LRRCC1 ECE2 HNRNPUL1 CUL2 TTC7B RBPMS RAB6A FKBP8 U2SURP PDS5B BBS4 PRKDC SEC24C ITSN1 SLC9B2 DYNLL1 UBE2N SEC11C C1QTNF3 NRXN1 DIP2C ACTR10 H4C1 GOT1 STRIP1 CREBBP LZTFL1 KATNIP SMARCC2 PLCB4 EMC3 RBBP6 SDHA ARCN1 ADAM23 CAV1 RPL26 SKP1 SELENOT NDUFA12 ZNF226 POLRMT AKAP17A MYL6B RPS10 ILK MSI1 DDX3X TXNRD1 SSR1 MYCBP2 CACTIN EXOC3 RPS20 ZNF346 SPG7 NDUFA13 MIMS1 CFAP157 COPA RPL39 IQCB1 PPP2R2A HNRNPF KCNN2 INTS6L SRSF10 GLIPR1 YIF1B COQ2 SMARCD1 GNG7 GRIA1 RSBN1L NOP56 CLK4 CANX EIF4G2 GANAB SYAP1 DNAH6 CEP104 MACF1 SPR GTF2A2 PSENEN ACTG1 HDLBP ZNFX1 UFC1 RIPOR2 COPB1 GLUL RPSA VMP1 MORC2 SNRPD3 MT-ND4 DCC WDR49 SRP68 GNAQ MDH2 NTMT1 COPS7B NEMF RPS28 PKN2 KCNMB3 DCDC2 FTCD EHD4 USP6NL GRAMD1A KDM3A PTK7 SF3B2 TEP1 SYK RNF31 ZMYND11 LCMT2 PRKCA COA6 SPINT3 PCDH18 KIF15 XRCC5 MRC1 ST13 SRGAP1 PGM2 PHB1 PRKCSH NEK1 MORN3 HYPK SF3B5 TTLL8 FSCN1 BTBD10 HMCN1 DICER1 RPL23A AP2S1 VDAC2 UQCRFS1 CHMP4A AP3D1 IFT122 OXR1 RUVBL1 MAP3K11 EFCAB5 CALM2 ARHGAP15 TMEM50B VPS29 GCN1 RPLP1 CUL3 RNASEH1 PIH1D2 PCIF1 TBC1D31 CDK5R1 KCNH3 STRN ZC2HC1A MAPK15 PAK3 CACNB1 SET BRD3 MANF HYDIN TOMM20 ZNF333 RSPH3 CHORDC1 API5 SARNP SCLT1 GPD1 MAP3K3 VPS35 FBN2 OSBPL9 NDUFB9 ALDH2 USP5 APEH DBNL PGBD3 ECPAS TLN1 SDR16C5 RECQL5 PBRM1 CHMP6 TOP2A HADHA EIF3H CNTN2 HNRNPD ACSS2 DESI2 RPL22 RPL27 EPS15L1 OGT AKT3 ELMOD3 ALKBH3 IWS1 PCSK2 DNAI3 PRKACA OTOF SRPRB APP HINFP RTN1 HSP90AA1 EIF3D ZRSR2 LZIC UNC50 RAD50 C10orf53 SDSL BPTF SDAD1 RABGAP1L UNC5B MYCBP DNAJC11 SAP18 CNOT4 ANKRD44 TBCA TSPAN17 EPRS1 IFT57 TBC1D30 EGR1 ATP6V1G2 PRP4K PCCA CFAP53 PDIA5 STK4 AP1G1 RILPL1 MFSD6 GRIK3 TPGS1 OVOL1 ARF1 NUP50 KDM2B TBC1D19 SEPHS1 TKT TEKT4 TSTD1 KEAP1 ZRANB2 PSMC2 TP63 C1orf50 PTPRN2 RGS5 MT-ND2 CCDC63 CDKL1 CFAP107 GTPBP1 DUSP10 CREB3L1 TENT5D DNAJA1 ZBED8 TEKT2 BBS1 EFHC1 PI4KA ZNRD2 CFAP276 CCT2 LARP1 SLMAP IPO5 RPL29 EFR3B HTT AFG3L2 LSM1 UNG AFDN PTBP1 PGK1 DNAH17 CPLX1 NIPSNAP1 WNK1 EIF5A MAP4K5 MT-CO1 MSI2 EIF3F CFL1 SRRT TAOK2 PPP1CA LETM1 POLR2B PELI2 IFT81 RBM10 LENG8 SLC2A13 ENO1 SMAD3 SNAP25 NELL2 CFAP57 MLF1 SRSF6 SNRPC NDUFA9 RAB7A TLE3 DDX23 TARDBP RCN1 STT3B CS RPS25 MYCBPAP SMDT1 SRPK3 AGAP3 LRRFIP2 GFM1 RPL18A CPOX RPL35A CHRNA4 CHD6 CELF5 CD63 CLINT1 CLPTM1 RERE PA2G4 PHACTR4 DYSF TRIO SPAG1 GARNL3 PAFAH1B1 TCP1 MNS1 GNAO1 PI16 LAMA1 MRPL46 MNAT1 CELF4 COL11A1 HNRNPDL AK1 SLC30A9 PAN3 VTA1 DUS2 SYT14 RSPH9 CAPSL STK38L RALGAPA1 INPP5F UBR5 GLG1 WDFY3 NVL PPP2CA ARHGAP21 BSDC1 EIF5B GRPEL1 CAPZA2 LRP4 AGRN KIF6 FAF1 OMA1 CFAP184 ZBBX GNAL ARPC5L DHX8 STOM PRMT1 RAB28 HPCAL1 EXO1 SEL1L CHD2 YBX3 SPAST KIF17 RARS1 CXorf58 PRELID3B KLC2 RBBP7 UQCC1 RIBC2 CALR RAD54L2 PSMB1 DHX58 ARIH2 PSMB4 TMEM258 MAP2K6 MYH11 ARPC2 CDC5L DDX46 HSPE1 DNAH5 SLC6A5 DCP1A RPL17 ATP9B TTC6 KIF27 MYO6 MOV10L1 METAP2 ATP5F1A NUDT18 ADD1 COASY DAZAP1 MTRFR CFAP70 HECTD1 PPP4R3A GLIPR2 PIM1 NCAPH NFAT5 UPF3B NUCB1 LEMD3 SYNGR1 LSM14A UFL1 PAPSS2 ADA KDELR2 KPNA4 BCL7A RMND1 PKD2 SETMAR MAT2A EDC4 PARP3 TRAK1 MORF4L1 UBE2I NCSTN CABCOCO1 PDIA3 KIF1A DGKB NDUFS4 CFAP91 CHAT SLC4A11 TRAPPC11 MAP3K12 SGSM3 TOB2 DNM1 CCDC180 ACADL GRIK2 UBE2Z PLSCR1 MRPS35 SCAMP1 TRA2B GGT1 ODC1 SUCLA2 PLAC8L1 ALDH6A1 PFDN6 COG5 SMG6 KHSRP CPNE8 PPP2R1A MBOAT2 DNALI1 CCNG2 CNGA3 CHRNA3 SARAF PLD6 RYR2 CASZ1 SHANK3 UQCRQ ARFGEF2 RPL3 PRKG1 H2AC1 UBE2G1 FLOT1 HDAC2 LRRC4B SART3 LRRC45 RAC2 BTRC TM9SF4 NPEPPS EML1 SPTLC1 SLC46A3 OTUD6A ELMO2 VAMP1 RIGI ENKUR PABPC4 MT-ND5 GPATCH4 CBX3 EIF3A TRAF6 MADD DNAL1 RIC1 KIF5B SMC3 CPSF3 HNRNPL FABP7 EIF3C CNBP RAD23A GNG12 CCAR1 BBS2 LIN7B GNA13 MAP3K5 ZMPSTE24 PCDH9 DYRK1A PDCD11 RPS5 CDC37 FLOT2 TPM1 SNRPF NFIX COTL1 ABCE1 UBL5 NUDCD1 SCAPER SDHB TRAM1 MAPKBP1 PSMD4 RPS13 XRRA1 NOTCH2 ZFR TRIM9 SCYL2 GLRA2 FAM227B ATG3 MAN2A1 TMED4 MARCHF5 QDPR CIMIP1 MYG1 CLASRP PCCB LRBA CLCA4 KDM6A NALCN UBB UQCRC1 TAOK1 RPL8 PIK3C3 PURA DAGLB CD9 RECQL UBE2M PRDX5 UNC13B ASH1L DENND5B PPP3R1 NUDCD3 SLC12A5 SPAG17 SLC5A7 LRGUK SRP72 AMMECR1L ZNF878 MIF EIF4A3 NSF TRIP12 ERLIN2 GCLM CCDC66 XIRP2 NOP10 FRYL EIF4G3 FLACC1 USP2 SYNGR2 CACNA2D2 PPP1R12B ATP8A1 RPL5 CEP89 PPIH DNA2 CNBD2 NF1 ADH5 ATP1A1 LRRC4 GAR1 ENPP6 IQUB GPR139 ITGA5 CRYL1 CDIP1 STK3 FXR2 EIF3M SYP SLC2A3 FAT1 YWHAE CAMK2D CASP8 TBC1D13 MRPS9 TTC21B CYC1 SF3B3 METTL14 CCT7 RPL28 DDX21 NKX2-4 TPT1 BBS5 KARS1 CHMP5 AK9 MRPS16 TRPT1 SSNA1 ANK2 LUC7L ALDH3B1 GPATCH1 TLE4 RCC1 EXT1 HMGB1 PGRMC2 FKBP15 RAB11A PSMD3 BAP1 CAP1 RAP1B NISCH RPL9 RPS2 CIMAP1A OPLAH ASNSD1 EIF4E1B PSMD1 DST TXNDC9 RBM39 CPPED1 NDUFV1 ASL AGO2 DOCK9 AP1M1 TRPA1 SLC25A30 PTPRS PAK1 EIF3B APMAP NCOA5 BSG RPS23 CCT5 TEX9 RNF185 DRC4 TRAF4 YWHAZ CBFB IDH2 LIMS1 EEF1B2 DHX9 MAP3K4 HSBP1 XRN1 BUD31 RP2 TSFM NPTN TIGD6 VPS45 IMPDH1 YME1L1 PYGM FKBP2 PACRG RASSF1 MAGOHB ACER3 AP1S2 OGDHL POU4F3 PIGP ATIC ETF1 WDR83OS KIF1B GPC6 RBX1 HSD17B10 CFAP45 PCK2 OXCT1 SSR2 IKBKE PPEF1 TRAP1 PRDX3 YTHDC1 SIDT1 LASP1 CNP PELO DNAH9 DNAH3 EPS8L1 NOSTRIN RPL38 DDX1 AQP4 PDXDC1 DIP2A RAPGEF4 GART DVL2 POLG PCDH11X MIEN1 PIBF1 KRTCAP2 CFAP65 PKD2L1 RPL7A CELF2 EDF1 SELENOF RPL30 MED19 CCDC88A NUB1 IGFALS DYNC2I1 AFG1L ABCC8 ENY2 ERP29 HEATR5B ACAD9 SLC35E1 GPI RBM24 UBE2B XPA EFCAB6 KIAA0513 CAPRIN1 MFN1 IPO7 PRPF19 TTN UTP14A TRAF5 FHAD1 TMPRSS2 POLR2K LMO4 TPI1 POLA1 CDK12 SYT9 TRA2A PDCD4 LPCAT1 CRHR1 GSTM4 P4HB UBE2V1 SCGN LARP1B SLC60A1 U2AF2 SNRNP70 DMD DUSP14 DNM3 CISD2 SPMIP5 ANAPC4 DCTN1 TSPAN11 PTPN23 SOD2 IFT140 SLC16A12 PFDN2 COPS2 TOMM40 XRN2 PLCE1 PGM1 YTHDF2 GLRA3 CTTN RYK NAA15 ADARB2 LYPLA1 CCDC81 HSPA9 ARPP19 SUGP1 RBBP5 SCAP ACTB RPL19 MTSS2 DNAI1 SYMPK CACYBP DYNLT2B RUNDC1 MYO7A DOCK1 UBA1 EBF3 CHAC1 KDM5D COX5A CCDC39 EPN2 RAB2A DYM SMC1A GCC1 DDOST SDHD CCT6A CCDC93 NCLN MAPRE1 PITPNA NUP210 CFAP43 GFPT2 PAM CHD4 SF3B6 AMD1 ATP5PO NFX1 ATP6V0B ASIC5 PRXL2B CCNK CEP78 EMC2 FHL3 EIF1B UBE2G2 CSNK2A1 DPP6 EMC10 SEC61G ATP6V1E1 CALCR GATM NICN1 EIF3E DNLZ CD151 DAXX PNPLA7 MRPL18 NEK3 TMPRSS9 DNAAF3 STUM SF3A1 CTNNB1 TUBA1C CYB561 RBSN NEK7 HACD2 PRKAR1B TPR SNRPD2 DPYSL3 NR6A1 DTYMK RPL32 SRSF1 CFAP298 VWA5A BAK1 TMF1 CAMSAP2 VPS13C DDX39B DNAAF4 CBR1 RPL31 PHTF2 PRKAR2A PRMT8 GTF2B FAM135A PNKP RAB34 TEKT3 EPB41L2 BAZ1B SLC38A11 PLCXD3 HSF1 MYO15A PCSK1 KIF19 CHMP3 TSPOAP1 EXD2 ESD VWA3B COPZ1 CEP43 NUP205 UBXN4 ASF1B PSMC5 MYL1 BCL2L1 CSNK1A1 ZGPAT RRM1 DLG2 LMO1 NCAM1 FOXJ2 SYT1 CNOT1 BEST1 ANKRD17 SLU7 ATP7A HSPA5 RSRC2 UBE2D2 KIFC3 CDC16 CNOT6 BRD7 SLC4A10 DNAJC1 ASPSCR1 TDRKH PSD3 SPAG8 C11orf65 CNNM2 STXBP1 CFAP52 PC MRAS CDV3 SDHC SORT1 GTF3C5 LIN9 NSD1 SCO1 CACNA2D3 YPEL5 MIB1 CDK18 DDX6 AARS1 KIF3B SNRNP200 AGO1 WDR81 NUBP2 CFAP69 CSK DLAT L2HGDH IPMK EIF4H MACO1 HERPUD1 CYCS PKM RPS4Y1 IVNS1ABP PCK1 FHIP1A CCNQ HSPG2 ADSL STK36 GPR107 RASSF8 KIF3A NDUFAF3 DYNLT4 DNAJC25 SECISBP2L PLEKHB2 DNAH10 COL11A2 ZBED5 APBA1 CC2D2A SNW1 GNB4 TXLNA ODAD4 CCDC146 ZDHHC3 POLR2A RAB3C SRGAP3 UBAC1 ACTN1 PPFIA1 TIA1 C2CD3 RPL18 EPB41 ZDHHC2 SLC12A9 FBXL16 ACAA2 RSPH14 MPPED1 TSNAXIP1 EEF1A1 HTR1A ITGB1 CYFIP2 CSNK2B NME2 TRHDE ERCC6 ACSL3 MEIG1 RACK1 DYNLT5 CFAP100 SMARCA5 UBR3 MARK3 SRPRA WASL RMDN1 RPS11 RPS12 RPL23 ACTN2 XBP1 SLC25A24 GSK3B NCAPD2 EMC1 TMEM222 DDX17 EML2 SPEF1 CCDC57 BRAP IFT172 CROCC PIWIL1 VAPA CFAP54 RFC5 PRKCI COPS3 SSR3 EEF2K DTNA CCDC191 VDAC1 PSMA4 ROPN1L ERH FMNL2 CATIP YIPF3 RPS17 BTF3 VCP DHX38 MINPP1 RPL11 HPGDS SEPTIN7 DIRAS2 ACSL4 SKI FABP3 ALG1 BEST2 MYO1E DDX5 H2AC20 TIGD1 TEX2 CADPS GRIN3A ELAPOR2 MYL9 PSMC4 KIF26A DNAJC7 EWSR1 STOML3 AK2 ACSS3 ERC1 TRPM2 CHD9 DNAJC8 TOMM70 TRPC6 RPS19 LUC7L3 DNAJC3 PRPF38A JPH3 ABCA1 BCHE MBLAC1 RAN UCHL3 DYNLT1 UBE2L3 RSPH4A SEC13 CEP95 RRS1 CRKL SMARCA4 INSR CTR9 RAB1A UCHL5 SPCS3 CELSR1 UBR4 TUFM LIN54 SF1 MTHFD1 SAR1A TPD52L2 EGFLAM RPL37A MKS1 ACADVL RAB11FIP3 EIF5AL1 CFAP210 SND1 ACTR2 DNAJC2 DNAJA3 CPNE5 SPCS2 PRDX2 TEKT1 KLC1 RPN1 AHCYL2 BANF1 TOP1 ANK3 MSN RPL36 COL24A1 RPS3A SDCBP NARS1 ACAT1 MAPK7 CCDC170 ISCU GPX4 PPIB BMS1 DRC7 NCOR1 POR NME1 WWOX TAGLN3 DAB2IP SUPT5H APAF1 ACTR3 EPB41L3 NDUFS1 ERLEC1 AK7 MFAP1 CYB5A UNC5D AGAP1 RAB39B PCNA HM13 TSGA10 CACNA1H MDN1 RPS21 LRRC59 MROH1 GCC2 AP2A2 LMNA HIP1 OSBPL2 CCDC83 ACE FAM221A PGLYRP2 PSMD14 RAF1 ATP5MG RNF123 PPM1A FKBP1B PRSS12 SYN2 LRRC47 MAPK10 DPYSL2 CYLD HK2 FZD4 STK10 MSH4 DOC2B SNRPB EPC1 SART1 PDE2A SUZ12 DYNC1I1 MICOS10 DRC10 TPM3 ILKAP CFAP20 RPS16 SUPT16H HMG20A NPR1 GAPDH TUBA1A SSRP1 MAPK11 RPL36A TXNDC17 CBX1 FTH1 PIK3R1 SLC30A2 SLC39A7 USP7 COQ5 COPS6 ATP6V1B2 LIN37 KMT2C PARP2 HERC2 H3-3A RBM25 RTF1 CNTRL TUBB4B RALA TAF1 TUSC3 STK24 CORO1C P2RX4 TSPAN9 CNOT7 CUX1 SF3A2 OFD1 MTA3 CEP135 ABHD18 NAA20 CAPN3 KHNYN TTC38 CWC15 WDR86 ZYG11B SMARCA1 ETFB CAV3 CA13 MRPS25 QPRT KCNMA1 DRC2 HEXB ANKUB1 DPP3 RPL24 GPR158 SPTAN1 SYNJ1 CFAP46 NDUFS5 GRK6 E2F4 HSP90B1 NDRG1 NUCLEOLIN CLIP1 CFAP61 RBM18 PLK1 LDB1 STIM1 RPS3 IFT80 DPY30 TIMCC TOGARAM1 ATP6V1C1 DBI NAP1L1 GYG2 INO80 CHL1 VPS28 COX4I2 FAF2 RAC1 AP3B2 DSCAM CCDC33 C22orf23 CALU UBA52 CTSD DDX4 MLX KCNAB2 CSDE1 METTL25 FTSJ3 TMED10 RPS6KB1 PPFIBP1 SEC31A EFHC2 CASP7 TMEM107 TNIK CKAP5 LTN1 ARF5 RUVBL2 EXOSC7 MEIS2 ATP6V1D KHDRBS2 NEK8 MAEA PCDH11Y BIRC6 AP2M1 OXA1L RSPH1 LRWD1 CEP290 SLC25A12 RNF40 CCNL1 CFAP58 NSA2 DNAH7 SETD2 HCN1 OSBP2 EIF2S3 UNC80 COL5A2 PDE4D ZNF207 NAV2 RPL13 ZRANB1 FAM120B NACA TRAF3 GPC4 CCDC40 UBQLN1 DUSP15 PRPF38B DMXL1 ATP10B DOHH CAPN9 FERMT2 GOT2 ATP6V0C INPP5A ME1 SLC40A1 TENT4A LONP1 PRPF8 THOC1 CEP83 KDM1B SERP2 FAM32A GABARAP FNDC3A SMO TMEM129 POGK FKBP4 CPE SLC30A6 KDM1A RBM22 SLC15A2 PBX3 CFAP206 QPCT PSMB7 SENP7 MPP2 AGO3 GLUD1 CLIC4 ENPP4 PLEKHM3 AHI1 TRMT1L PSMD12 EIF3K REV1 RPS15 NME8 NDUFA8 CCDC149 DRC11 MAP3K7 DDRGK1 SMARCAD1 SPATA6 SNX2 DNAJA4 JADE1 ABCG2 NPHP1 HMGB2 CETN1 SRCAP CLUH CHMP2A SOX2 CTPS1 CLTA RNF217 USP14 FYN FANK1 CDC42 SEL1L3 GHITM DNAH1 GTPBP4 FBXW11 EIF5 MDH1 RPS6KB2 RBM4 ATP10A OLA1 PARVB ARHGAP8 TTLL7 STXBP2 DAPK1 AK5 TMEM184C TTC29 RCN2 PSMD13 PGD COPB2 KRR1 SYT11 BKGD SFI1 SF3B1 SLC25A11 SNX32 RPL12 MPDZ RSPH6A TMBIM1 TRPM3 RPLP2 POLH ABCC2 DNAL4 MT-CO2 SNTB1 SPON1 NRBP2 SEPTIN11 SIN3A HNRNPA2B1 VWA3A HELZ2 DYNC1H1 RPN2 SMC4 CDC42BPA BBOF1 SMYD1 GDI1 ABCC1 MYEF2 DZANK1 ERBB4 SAXO2 SPCS1 MIIP RAB8A USP3 SFSWAP STT3A RPS7 DLD SGTB NAPEPLD EEF1G SPEF2 DGKQ CEP162 TUT7 ARL16 KCNH7 MYL12B PCDHB10 CEP131 EIF4EBP3 PFDN4 HSPD1 ZC3H12C HSD17B12 SOAT1 GNAS NDUFB5 TXN PICK1 PTPN4 MFN2 CLSTN2 ARFGAP2 DNAH2 PPIG SMAD4 A2ML1 MARCHF6 NRG2 STIP1 RPL13A FBF1 PHKB RANBP10 SUGT1 BRF1 NUDT9 PITPNB CLTC CERS2 FGFR4 SNX27 CC2D1A PCDH1 COL4A1 MRC2 LBR SPEN UBL3 CLK2 NAA40 KLKB1 DOT1L DRC1 YBX2 AHCY DDX42 TXNRD2 TH CASK CTNNBL1 ABCB4 ULK2 PMM2 CCDC148 PTRH2 KAT5 AGBL2 AQR RPS9 THOC2 CCNT2 ACSS1 CHERP CLSTN1 RPGRIP1L MAP3K2 ARHGDIA SMIM14 VPS4A TMED7 PKD1L2 RPLP0 DAD1 NUDC CLPX ONECUT1 RPL7 RIIAD1 SPATA4 EIF3I PRC1

Column: elife-107718-supp1.xlsx-Cl_1_2-symbol
Genes (1817): PGLYRP2 CYB5A MYCBP RNF34 LONP1 FAM221A ATP10B RPS2 NEK8 SMC4 NUDT9 SDF4 SLC5A7 FTSJ3 CYC1 CACNA2D2 SPAG16 SF3B3 SUCLA2 SPON1 SPTLC1 OXA1L ODC1 EIF4A3 CCT7 PKM EXOSC7 PHKB CEP120 XRN2 ITGB1 CREBBP MANF TRPM3 TBC1D25 PHB1 SDHB HERC2 QPRT NAA20 PSMD12 PDE2A WASL SSRP1 CCNL1 GMPS AP2S1 PLD6 DYRK1A INTS6L CHMP4A SPCS3 CHMP2A NCLN CCDC170 GFPT2 DYNC2H1 EIF3B RTN1 DTYMK WDR19 RPL7 USP2 ZNF207 TMEM131 CEP135 EIF5A CFAP276 FKBP15 CKAP5 SCO1 UBR2 CXorf58 SPAG1 CWC15 MAP3K3 FNDC3A E2F4 CLK2 CASD1 HSF1 WAPL CUX1 ARHGAP15 TPGS1 DNAI1 UQCRFS1 GLIPR2 MSH4 NSA2 CACNA1H KHSRP FKBP8 RBM24 MICOS10 MARK2 MCM6 RPL30 GLUD1 NPHP4 SLC60A1 SMARCC2 TTLL9 DDX23 KATNIP CUZD1 DIP2A PRPF19 COPS3 SLC39A7 NUP210 CFAP53 RPL38 LRRC27 PIK3C3 CANX ATP6V0B PSMC4 GLG1 DYNLRB2 NOP10 MTSS2 PKN2 RACK1 PPAT CHMP3 SRCAP BRD3 IAH1 LOXHD1 PHF7 CFAP45 RCN2 IKBKE NPR2 PKD2L1 NDUFB9 STK10 COQ5 PIM1 DNAH1 CHORDC1 RPSA ECE2 CALCR YWHAZ LTA4H TTLL11 PARP3 UBB GSTM4 CCDC77 HMGB2 COPS2 PLCB4 TMBIM1 PRXL2C RRM1 PRDX2 SLC12A5 RUVBL1 LENG8 EGR1 ENO1 EML6 RIMS2 YIPF3 NME1 TARDBP FGFR4 TMED7 VPS45 CSDE1 COL24A1 COX5A TRPA1 WDR93 ZMPSTE24 EPB41L3 FKBP4 TRPM7 TRHDE VPS28 EPB41L2 UBL5 MIEN1 ZFAND5 TBL1XR1 MROH1 FNBP1L SYMPK PCDH11Y GPX4 FSCN1 PBX3 GFM1 TENT5D SYDE2 ATP9B RPL23 NICN1 BCL2L1 SYN2 KLKB1 SUGP1 LRRCC1 SNRPB NME2 KRTCAP2 METAP2 SBF2 RPS13 TMEM231 ACTG1 METTL14 CACNB1 FAM227B PPFIA2 ATP5MG CHL1 RIPOR2 BKGD MT-CO2 FAM120B ASF1B SPG7 RMND1 FERMT2 NOG XIRP2 GNAS DAPK1 CLUH MYO7A TM2D2 TTC38 CC2D1A TRAF6 SLC35E1 GPC4 STK36 CLIC4 CCDC148 ARMC3 MADD ANK2 CFAP126 ERC1 AQP4 TSPAN17 NEMF DYSF EIF3G TCP1 HNRNPDL USP5 YBX3 KIAA0513 TPI1 DBNL MBD3 ACAT1 HSPA8 STOML3 ISCU SDHA PRPF38B SMYD5 RPL5 YTHDC1 LTN1 DDX46 CSK MRC2 RBBP6 BEST2 ACTN2 ACADL ATP6V1A MYEF2 SRGAP3 CEP128 CCDC39 COPZ1 MYO15A RPLP0 PRKACA COX4I2 PPIG PKD1L2 GLRA3 ARMC9 CCT4 RPN1 SLC38A11 CDK12 AP3B2 KDM1B MT-CO1 HCN1 POLG CTSD VWA3B ODAD2 SF3B6 POLR2K NOSTRIN NUCB1 AFG1L WWOX CC2D2A ANKRD44 CAMSAP2 CFAP161 TRIP12 ESD CASZ1 STIP1 MDH2 HTR1A MAP2K4 UBE2Z DYNLT5 PSMD13 ACLY CASK CA13 TLE3 ATP1A1 MPPED1 CD63 KHNYN MSI2 PPP2CA CUL1 RUVBL2 SART3 NDUFB8 NBEAL1 AHCYL2 CAV1 NEK7 TAGLN3 RPS23 ARPC5L ASL POLRMT GDI1 PCSK2 LEF1 ILKAP SF3B1 CACYBP MRPS9 TBC1D19 TBC1D31 SAMD8 DYNLL1 ACTB GAPDH CROCC ALDH2 SNX25 PIK3R1 PCCA UBE2B TEKT2 ACSL3 FXR2 UNG LIN9 POGK APMAP RAC2 MEIG1 MAGOHB RAD54L2 FAU RBM8A FMNL2 TSPAN9 NDUFA12 PTBP1 PABPC4 ATP6V0C NSF RALGAPA1 PRKCSH ALDH3B1 ATP6V0D1 PPP6C CORO1C ENPP6 IFT140 CSTF2 FAM135A CSNK2A1 ATP6V1E1 RAPGEF4 ROPN1L ACSS2 SSNA1 RNF31 PIGT ANK3 UCHL5 SFSWAP SDHD SLC12A9 CIMAP1A POLA1 SNX2 RSBN1L METTL25 ZNF878 AGO3 DNAI2 CCDC33 RALA CBR1 HYDIN IFT172 PRKAR2A WNK1 MAPRE1 TOGARAM1 ADAM10 CAPZA2 PCK2 SKI MARCHF5 RPL6 DPP3 RPS28 ARCN1 PPM1A EIF5B MAP3K5 UBL3 CIMIP6 IFT56 RSPH14 PRMT1 HTT RPS12 NAP1L1 LEMD3 GPATCH1 SLC30A9 BUD31 CHRNA4 RPL36 HADHA TRAF5 SELENOT KCNH3 CCDC83 ATP5MC2 SEPTIN4 TRIO OMA1 CFAP210 CYLD TEKT3 NNT NACA TRAF3 UNC13B UBAC1 PRP4K HSPE1 CYB561 CCT2 TUB ATP5F1B TRPM2 DNAH3 PRMT8 SNAP25 ARPC3 MNAT1 CNBP SPATA4 CCT5 ZCWPW1 ARPP19 GATM ARHGAP8 BANF1 MAP3K11 PNKP PTP4A1 RPL11 TXLNA MORN1 DRC4 UNC80 PPP1CA TMEM184C MYCBP2 NEO1 ZRSR2 HK2 DNM1 SGSM1 SUPT16H ADSL FGFRL1 LAMA1 SF3A1 SF3A3 NFIX SARNP PCSK1 RPL7A RASGRF1 AGPAT4 DNAJA1 ATP2B3 DRC7 LRRC59 CALM2 RPS10 RPL19 SDCBP RAB28 RBX1 PARVB LRP4 YBX2 MSI1 PTK7 ACE ONECUT1 CNTN2 EIF1AX ADAM23 CHERP FTCD PRDX5 GRK6 CEP83 AQR ZRANB2 IMPDH1 SAXO2 RAB2A NIPBL PGM1 PSMD4 DDX1 SDHC ATP6V1G2 TMEM67 RPL29 TPM1 DICER1 TUFM HNRNPD SPTBN1 MACROH2A1 NDUFS5 CLSTN1 SELENOF DYNC1H1 LYPLA1 CBX1 PCDH1 ARIH2 CRYL1 MLF1 DNM3 GHITM COL5A2 DBI MBLAC1 MRPS25 CASP7 TXN PPFIA1 CFAP96 SLC15A2 MRPS5 FBN2 EIF3A SPAG17 DNAJC25 RPS5 EEF1G RBM18 PRKAR1B AP1S2 TOMM40 MVP SPEN TTC29 CYFIP2 BBS5 SAP18 SRSF1 ELOVL3 DNAH9 DOCK1 SUZ12 RBM39 RPS9 BAZ1B MRPS35 DHX9 PHTF2 MYH11 CNTRL UBE2N PSMD1 GNB4 MAPK10 PTP4A3 YWHAE PCCB SYT1 PAK3 SMG6 PGD PCDH9 KMT5A MAT2A DNAJC1 CEP112 UNC5B ELOVL4 GCN1 RPL37A CCNG2 TEKT1 NTMT1 STK24 CFAP65 HIP1 BAK1 AGBL2 REV1 SLC2A13 DNAJC2 SAMHD1 SMYD1 MIMS1 RSPH9 DNAJA4 TLN1 WDR83OS STK3 CEP104 DNAI3 VPS4A ABCE1 VDAC1 GLUL PSMB1 APBA1 PDCD4 SLC40A1 NPR1 SNRPF UFC1 SEC61B DNAJC8 H2AC1 RECQL AGO2 CHMP5 MFN2 ERH EMC10 MT-ND5 HMCN1 COL11A2 DUSP14 COL11A1 SPAG6 CAPN9 HSPA5 TBC1D13 SYNE1 RPL36A SCLT1 RPS21 DESI2 DNAJA3 SNRPC TRAM1 TNIK LUC7L3 LSM14A CNOT4 MYOF UTP14A MARK3 CTR9 TAF1 RSPH3 CELF2 XRCC5 GAR1 LRRC71 DHX8 UBA1 GART TTBK1 FTH1 APP EMC1 SF1 UBE2V1 SPMIP5 ALKBH3 FSIP1 RAC1 NUP205 CFAP77 UQCC1 RPS25 CD9 GK COG5 C2CD3 CETN3 TPT1 RBM25 CHAT TIMCC TMEM222 CCDC88A BTBD10 RAB11A STRN SMARCB1 BTF3 FHAD1 GNAQ HEXB EIF1B SET CLCA4 TXNRD2 EFCAB5 BAP1 RPL17 RUNDC1 DNAAF4 KAT5 CFAP20 RBCK1 LSM1 EIF4H DNAJB8 RPGRIP1L CBL SND1 FGFR1OP2 DOT1L SNX27 DPP6 ATP6V1B2 CCDC93 SUPT5H DNAAF1 NCAPH KCNMA1 KIF1B SOD2 TIGD6 SCAP RIC1 ZNRD2 PPIL6 ZNFX1 AGO1 TTC21B FRYL DDX17 IFT20 HM13 TPM3 BIRC6 GPATCH4 ARL8B GABARAP CLASRP TRAPPC11 TRAF4 CLTA PA2G4 CFL1 SFI1 EFHC1 CCDC180 ACTR3 KAT2B SGTB CCNT2 STRIP1 UBA52 EEF2K HPGDS PAPSS2 TXNRD1 C1orf50 PLEKHM3 PSMB7 MCM5 BCAT1 ITSN1 DCDC2 GTPBP1 ADARB2 CFAP44 EEF1A1 PGK1 IPO5 VAPA RPS15A SNRPD3 LRRC56 RSPH4A RPL27 AK9 SPAST MAP3K1 RXRA COASY LRRFIP2 HMGB1 DAGLB GTPBP4 NME8 SEPTIN7 RPL27A CIMIP1 TSTD1 GNA13 NUB1 TUBB4B DRC5 POR KHDRBS2 ABCC2 PLK1 UBE2I EGFLAM GPR107 ATAD3B RPS3A CYCS TCHP SMARCD1 PSENEN MAP3K7 DSCAM TMEM129 CPD RAN ELAPOR2 RGS5 PAN3 MAEA NVL EPB41 RPL21 GABRB3 HEATR5B PBRM1 FAM32A NWD2 RPS20 AK2 DVL2 EIF3H KDM2B NAA15 PIH1D2 CADPS BRAP RPL31 CEP131 EDF1 ACADVL DLD ACSL4 ACTR10 PFDN2 EPN2 BCL7A RUSF1 COQ2 SYT15 COPS6 THOC2 NCAM1 SLC2A3 TEX2 HNRNPL RPS8 DNAJC7 CFAP184 SELENOW XRRA1 RABGAP1L RPLP1 PFDN6 MYL1 TRA2A SYT14 SYK SEC13 TOB2 SAXO4 FBXW11 UBE2D2 ABCG2 CNOT6 YTHDF2 RAP1B GRPEL1 NSD1 RPS6KB2 RANBP10 CFAP70 RBBP5 EIF4G2 OLA1 AP3D1 CPNE5 GANAB ZMYM2 GRIK3 DCDC1 TPD52L2 DLG2 SMARCA1 MOV10L1 UBE2L3 SPTAN1 CPNE2 GRN HERPUD1 GRAMD1A PIGP DNAH6 MYL6B RNASEH1 GLDC AK1 CAV3 UBQLN1 SEPHS1 HSP90AA1 RPL32 STK38L ADA GLRA2 FYN HELZ2 ENKD1 WDR81 PGBD3 ERLEC1 ATIC PITPNA CAMK2D ZNF226 SCYL2 PSMC5 GLIPR1 TMEM258 GTF2A2 ACTN1 COA6 CHD4 MTHFD1 SOX2 GPATCH3 TMEM50B CTNNB1 INPP5B EIF3K MFAP1 CDC42BPA VPS29 CFAP251 SRGAP1 CEP43 ZBED8 MYO1E ZFR FRMD5 SLC6A5 MYG1 CLIP4 MIIP ABHD18 PFDN4 GCLM PRKDC CLIP1 ARF1 ERBB4 API5 KIF17 DNAH2 KIF3A COPA DTNA EIF5 GTF3C5 VPS13C MRAS PPIB WDFY3 CFAP107 HSP90B1 GLIPR1L1 TOP1 U2AF1 KIF27 LKAAEAR1 DYNLT2B ILK VMP1 ST13 SOAT1 SRSF4 TSNAXIP1 MYL9 LZTFL1 TRA2B FAF1 MDH1 TTLL8 TENT4A FBXO10 RPL9 ERICH6 KIF3B USP7 POMGNT1 RPL23A RPS14 CCDC40 RFC5 STT3A RPL13A CFAP91 BMS1 TSGA10 ALDH6A1 NKX2-4 DPY30 ANKZF1 COL4A1 SLC18A3 BPTF TRMT1L CEP95 RPS15 NUDC RAD23A KIF5B SCAPER DYM GSK3B DHX38 SYAP1 TRPT1 PYGM SMARCA4 PTPN4 RAB39B ZNF333 DDX5 SEC61G BTRC PDIA5 SF3A2 EIF3I AMPD2 PTPN23 KCNH8 CLK4 GRIN3A DOHH SETMAR AK7 BCKDK ME1 LIN7B LRRC47 ATP5F1A OSBPL9 NAA40 TBCA ARHGDIA ZC2HC1A PTPRN2 CDC42 GOT1 NUDT18 VWA5A TAOK2 CFAP69 RASSF8 INPP5F NUBP2 MLX ARL15 EIF2S3 CNOT1 ZRANB1 SRSF6 CDC50A ZDHHC2 STIM1 KDM1A DNAH10 RBPMS FZD4 CFAP52 BCHE PPP4R3A SRRT ARHGAP21 MYO6 NIPSNAP1 EIF3F PCK1 PPFIBP1 GNAL RCC1 SF3B2 SLC25A12 LARP1 UBE4A RECQL5 YME1L1 NR6A1 RBSN RYR2 HYPK RERE ATP5PO RNF40 IWS1 ACADS H4C1 SART1 RAB8A DRC2 LZIC CDKL1 HECTD1 NCOA5 SLC16A12 CAPSL COTL1 CHD6 TH CLTC DRC10 CFAP58 DAZAP1 MYL12B MPP2 SETD2 EML1 CSNK1A1 FABP3 CCNK DAD1 CHD2 CCDC63 ARF5 TEP1 TMPRSS2 RTF1 USP14 CS MPPE1 RMDN1 SNW1 FLOT2 DNAJC11 RPL28 OPLAH FAT1 GRIA1 STAM2 CALU CFAP54 CCDC28B RSPH1 CLINT1 TRPC6 PARP2 SUGT1 CHAC1 IFT80 CREB3L1 APAF1 KDM6A UBE2M SEL1L PAFAH1B1 SERP2 FANCM RIGI HSD17B10 TXNDC9 AFG3L2 SLMAP TFIP11 CEP290 SF3B5 CPNE9 EFCAB6 PELO PSAP NOTCH2 TTN PRKCI OGT MORN3 UPF3B SYP PLCE1 ENY2 SLC46A3 FLOT1 GOT2 P2RX4 EIF3E PELI2 CCHCR1 SEC24C RPL22 SMARCA5 C2orf81 RPL13 RCN1 MIF TM9SF4 SDAD1 UBR4 AKAP17A MRPL12 DDOST SLC7A1 LRWD1 EIF4G3 ADD1 CFAP57 PAK1 RPS4Y1 PLAC8L1 MFN1 SSR1 TSPAN11 IQUB ANAPC4 WDR70 DDX4 RAB4A CCAR1 SEC31A RAB3C LBR SSR2 GTF2B PACRG RPS17 PPEF1 INSR FAF2 HSPA9 RAD50 PPP1R12B MYCBPAP LASP1 ODAD4 SSR3 LRBA COPB2 MAPK15 H3-3A DAW1 RSRC2 SYNGR2 CPSF3 CPOX HNRNPA2B1 NDUFS4 DOCK9 LIN54 CPNE8 KMT2C INPP5A MDN1 MPDZ SARAF HSBP1 DOC2B BBS2 EML2 NDUFA9 MAPK11 EXOC1 TIGD1 HUWE1 HSPG2 CLSTN2 CCDC81 LRRC63 SRSF10 NDUFA13 CAPN3 ARMC2 FLACC1 RPS7 DDX39B DUS2 MAN2C1 AFDN CALR HSPD1 FAM81A DRC1 RASSF1 MORC2 ZBBX NEDD8 PHACTR4 H2AC20 PURA TM2D1 TMPRSS9 DMD RYK SYNJ1 P4HB DST MGST3 IFT57 VCP RPS6KB1 TMEM33 NFAT5 EIF3C TSPOAP1 RPS11 IPO7 PTRH2 ZGPAT ELOB RPL8 KIAA0825 MKS1 ASNSD1 STUM DLAT PICK1 NRXN1 RIBC2 CDK11B EIF4G1 EDC4 KRR1 DYNC2I1 GNG7 MEIS2 CACTIN CCT6A HDAC2 SEPTIN11 CCDC191 JPH3 PDS5B SRPRA DRC11 RPLP2 TECR CACNA2D3 DPYSL3 FABP7 TMEM138 COPS7B PPP2R1A PTPRS GPCPD1 UBTD2 EXOC3 TUBA1C CFAP43 SIDT1 IFT74 GPD1 VBP1 LIMS1 DNAI4 FOXJ2 EPC1 RPL39 UBE2G1 NAPEPLD SHANK3 SPCS1 RNF123 SLU7 BBS4 DNAAF3 OSBP2 HSPA4L EXO1 KDELR2 SLC9B2 CPPED1 TSFM DYNC1I1 ENKUR SRPRB MAP3K2 LETM1 CLPTM1 OXCT1 CDC5L DCP1A LARS1 RBBP7 DNA2 TUT7 CPE XPA EPRS1 ATP8A1 ABCC1 CIMAP2 DENND5B SUPT6H TMEM107 CTTN HMG20A ZDHHC3 YPEL5 RAB11FIP3 DAB2IP PCNX1 RPL24 PRSS12 DHX58 NCAPD2 FAXDC2 ABHD8 EIF4E1B RBM22 DIP2C USP6NL STXBP2 TRIM9 APEH CTPS1 TEKT4 EIF3M SEC11C NUDCD1 CLPX SNRPD2 TIA1 ZMYND11 ODAD3 RPL3 THOC1 UNC5D NUDCD3 KDM5D PRXL2B IQCH TPR SRP68 BBS7 C22orf23 GNG12 LMF2 RSPH6A EIF3D ENPP4 DIRAS2 RIIAD1 COPB1 ADCY9 DNAH5 ADH5 SAR1A RNF217 NAV2 MT-ND4 ZNF346 TOP2A TBC1D30 CD151 OTOF HNRNPUL1 GRIN1 SKP1 SLC25A10 RPL35A PIWIL1 NISCH PGRMC2 DCTN1 ASPSCR1 WDR86 DPYSL5 ELMOD3 SPEF2 RBM10 MTA3 DNAJC3 KIF1A EMC3 VAMP1 RAF1 RPL18A KCNK3 PSMB4 NPEPPS RAB6A DDX21 PSMD3 PSD3 UBR5 CDV3 TRAP1 IDH2 MAN2A1 SLC25A30 TUBA1A TOMM20 NDUFV1 NDUFB5 UQCRQ AARS1 PPP2R2A CFAP157 ETFB CDK5R1 SPATA6 ASH1L EFHC2 NDUFA8 MAPKBP1 NOMO2 MACO1 ACAD9 CRKL ERP29 KIF6 DNAL1 RAPH1 YIF1B NDUFS1 OFD1 GGT1 STK4 CISD2 NARS1 POLR2A SLC4A10 MAP3K4 POLH POLR2B HDLBP TAOK1 PGM2 CCDC57 RAB8B CSNK2B NAA10 TENM2 ITGA5 RPS16 FZD5 L2HGDH PSMD14 CCDC66 MACF1 STXBP5 DNAJB13 MRPS16 C10orf53 CELSR1 ELMO2 MAP4K5 GRIK2 MNS1 FARS2 UBR3 RPL26 KIF15 PRPF8 DAXX RHOA MSN SPEF1 VWA3A AK5 ERLIN2 ACTR2 C1QTNF3 CBX3 PSMA4 LRRC45 DYNLT4 CFAP100 SRP72 KLC2 NEK1 LUC7L CTNNBL1 PDCD11 DZANK1 MRC1 TDRKH PIBF1 NFX1 FHIP1A A2ML1 CCDC157 SRPK3 GCC1 NPHP1 BRF1 SNRNP70 DPYSL2 VPS35 UQCRC1 FKBP1B LCMT2 PPP3R1 QDPR BBS1 RPS3 CFAP47 NF1 TMED4 B9D1 SNTB1 TMED10 HPCAL1 AP2A2 DDX6 GALNT1 MORF4L1 AGAP1 KARS1 ATG3 TUSC3 GPC6 CFAP298 LARP1B U2SURP CELF5 CCDC146 XRN1 SCN2A CAP1 DNAAF6 EEF1B2 CCNQ CHD9 ETF1 EXD2 NDUFAF3 NUCLEOLIN PRKCA ALG1 TKT TTLL7 ZC3H12C ACAA2 NUP50 SCGN AHCY CBFB RPL18 SMC1A RAB7A NDRG1 AXDND1 SCAMP1 KPNA4 ABCA1 RILPL1 STXBP1 KCNH7 CNNM2 CYTH1 ACSS3 CDC37 RPL12 NALCN NCSTN CEP162 DDX3X TRIP11 OSBPL2 TENT5C PCDHB10 CFAP206 CERS2 RARS1 KCNAB2 CUL2 EPS15L1 TP63 PRPF6 PRPF38A CAPRIN1 RRS1 CETN1 RPN2 EIF5AL1 DNAH7 CLXN U2AF2 PCDH11X HELZ IVNS1ABP IFT81 GCC2 SIN3A DGKQ AP1M1 PRELID3B UCHL3 KIF19 SYT11 PRDX3 CCNY UBXN4 LMNA PNPLA7 BRD7 PKD2 PI16 KIFAP3 SIRT6 EWSR1 INO80 FBF1 DNLZ VDAC2 RPS19 PI4KA ABCB4 TPRG1 CFAP61 SPCS2 DNALI1 SNRNP200 CNOT7 IGFALS UBE2G2 TEX9 MIB1 MT-ND2 UNC50 TMEM14C NCOR1 ARL16 TOMM70 XBP1 HNRNPF AP2M1 WDR49 MTRFR DCC AGAP3 DYNLT1 SAXO1 SNX32 SLC30A2 OGDHL CNKSR3 PDIA3 GNAO1 SORT1 DMXL1 CDIP1 ATP10A ANKRD17 WDR46 NOP56 FKBP2 KDM3A SDSL KIF26A RAB1A SMC3 CDK18 BBOF1 DUSP10 IFT122 ARFGAP2 CATIP STOM RBM4 SEL1L3 CEP89 ARFGEF2 GPI
